Paper: PMC10335684
Source: Rummagene, which extracts columns of genes from supplementary tables. Genes are given as human symbols even where the study used another organism, and not in the table's order.

Column: pone.0287515.s004.docx-0-Gene
Caption: Final candidates and their possible impact are listed and characterized in Table 2 and **S3 Table**  Gene variant characterization: Allele frequency and disease prediction by ACMG classification and by different in silico programs.B, benign; Dam, damaging; DC, disease causing; Dis, disease; LB, likely benign; LP, likely pathogenic; N, neutral; ND, not determined; P, polymorphism; Path, pathogenic; Psdam, possibly damaging; Prben, probably benign; Prdam, probably damaging; VUS, variant of unknown significance. aSpecific allele frequency for the origin and karyotype of the patient. bCADD phred score >20 indicates that the variant is predicted to be the 1% most deleterious substitution that you can do to the human genome. For each gene, sequence information is based on: ADAMTS16 (NM_139056.4), AR (NM_000044.3), CHD7 (NM_017780.4), COL27A1 (NM_032888.4), FGFR3 (NM_000142.5), GLI2 (NM_001374353.1), INSR (NM_000208.4), LHCGR (NM_000233.4), MYO7A (NM_000260.4), NRP1 (NM_003873.7), PKD1 (NM_001009944.3), POR (NM_001395413.1), SOX8 (NM_014587.5), SOX9 (NM_000346.4), SRCAP (NM_006662.3), TYRO3 (NM_006293.4) and VDR (NM_000376.3).(DOCX)  Click here for additional data file
Genes (17): PKD1 CHD7 LHCGR INSR POR FGFR3 COL27A1 AR VDR SOX9 SOX8 NRP1 SRCAP GLI2 ADAMTS16 MYO7A TYRO3
